Gene lists read by software from the paper's tables and supplementary files (Rummagene). Names were converted to human gene symbols, whatever the organism studied; row order is not kept.

Genes (8): GAPDH GLS2 GREM1 LAMA4 PREX2 PTGDS S100A14 SRPX2
Column: 10238_2023_Article_1113.nxml--Gene_symbol
Caption: as a reference. The primers used for the related genes are listed in Table **1**  The primers of the genesGAPDHSRPX2GLS2S100A14PREX2GREM1LAMA4PTGDS

Paper: PMC10725347
